Paper: PMC10757220
Gene lists read by software from the paper's tables and supplementary files (Rummagene). Names were converted to human gene symbols, whatever the organism studied; row order is not kept.

Column: AME2-6-508.nxml--Target
Caption: disease diagnosis and treatment. A comprehensive summary of this research is presented in Table **1**  The role of circRNAs regulation of ferroptosis in diseaseGPX4SLC7A11AAACSL4IREB2GDPD5TNPO1ALKBH5ZNRF3LRP6FTH1HSPB1AIFM2STAT3RBFOX2Nrf25‐LOXPDGFRANET1SCD
Genes (18): AIFM2, SCD, TNPO1, RBFOX2, GDPD5, HSPB1, PDGFRA, ALKBH5, FTH1, GPX4, TEAD1, ZNRF3, ACSL4, SLC7A11, LRP6, NET1, STAT3, IREB2
